Source: Rummagene, which extracts columns of genes from supplementary tables. Genes are given as human symbols even where the study used another organism, and not in the table's order.

Genes (59): NRAS, KRIT1, DGKQ, APBB1IP, RASSF9, RIN2, RASIP1, BRAF, RAPGEF6, GRB7, RASSF5, GRB10, TIAM2, RIN3, ARAP1, RAPGEF3, RGS14, MYO10, MYO9A, PIK3C2G, GRB14, RASSF1, ARAP2, RASSF3, RASSF7, RASSF8, KRAS, RALGDS, RGL1, RGL3, ARAF, ARAP3, RASSF6, RAF1, RAPH1, RAPGEF2, PLCE1, RASSF10, RASSF4, TIAM1, PIK3CG, RASSF2, RADIL, RGL4, SNX27, RGL2, RAPGEF4, PIK3CD, PIK3CA, ARHGAP20, HRAS, PIK3C2B, MYO9B, PIK3CB, PIK3C2A, RAPGEF5, RIN1, RGS12, AFDN
Column: KSGT_A_1724596_SM2113.xlsx-Factor_mRNA-protein-Table_S5_Gene_expression_values_and_Ras-effector_complexes_for_56_effectors_and_Ras_proteins_in_170_KRAS-driven_colorectal_cancers
Caption: Supplemental Material  Click here for additional data file

Genes (56): RIN2, RGL1, BRAF, PIK3C2G, RASSF8, RGL2, RASSF6, RGL3, RASSF2, RASSF5, PIK3CG, RAPGEF2, PIK3CA, GRB14, ARAP1, RASSF7, ARAP3, RASIP1, PLCE1, RGL4, PIK3CD, ARAP2, APBB1IP, RASSF9, RGS14, RADIL, RAPGEF5, AFDN, RGS12, RAPGEF4, ARAF, RAPGEF3, PIK3C2B, RASSF3, RASSF10, PIK3C2A, DGKQ, RALGDS, MYO9A, RAF1, MYO10, PIK3CB, KRIT1, GRB7, ARHGAP20, RASSF1, RASSF4, TIAM2, RIN1, GRB10, SNX27, RIN3, RAPGEF6, RAPH1, MYO9B, TIAM1
Column: KSGT_A_1724596_SM2106.xlsx-56_effectors-Unnamed_1; KSGT_A_1724596_SM2109.xlsx-Complex_56_Eff-Table_S4_Ras-effector_complexes_in_colon_tissues_Sheet_1_All_individual_56_Ras-effector_complexes_in; KSGT_A_1724596_SM2109.xlsx-Complex_nM_Eff-Table_S4_Ras-effector_complexes_in_colon_tissues_Sheet_3_All_individual_56_Ras-effector_complexes_in_nM
Caption: Supplemental Material  Click here for additional data file

Genes (58): ARAF, ARAP3, RAF1, RAPGEF3, RASSF4, RGL3, RASSF7, ARAP2, RASSF1, LRPAP1, MYO9B, GRB10, RGS12, PLCE1, RGL1, RIN2, MYO9A, AFDN, TIAM1, RIN3, RALGDS, RASSF10, MYO10, RASSF3, GRB7, RAPH1, RGL4, ARAP1, SNX27, RASSF8, RAPGEF2, TIAM2, RAPGEF4, RASSF2, RASSF5, RASSF9, PIK3CB, RAPGEF6, PIK3CA, RGL2, PIK3C2G, PIK3CG, PIK3C2B, ARHGAP20, APBB1IP, PIK3C2A, RGS14, KRIT1, DGKQ, GRB14, RASSF6, RIN1, BRAF, RRAS, PIK3CD, RASIP1, RAPGEF5, RADIL
Column: KSGT_A_1724596_SM2112.xlsx-Reactions_Init_concentration-Unnamed_1
Caption: Supplemental Material  Click here for additional data file

Paper: PMC7939564
